Source: Rummagene, which extracts columns of genes from supplementary tables. Genes are given as human symbols even where the study used another organism, and not in the table's order.

Genes (729): AADAT, ABCA10, ABCA9, ABI1, ABLIM3, ACACB, ACADL, ACAP1, ACKR1, ACKR2, ACKR3, ACKR4, ACOT1, ACOT4, ACOX2, ACSF2, ACSL1, ACSS3, ADAMTS15, ADAMTS4, ADAMTS5, ADCY7, ADGRA2, ADGRG5, ADGRL2, ADGRL4, ADIPOQ, ADPGK, ADPRH, AGER, AGTR1, AIF1, AIG1, AIM2, AKNA, ALDH2, ALDOC, AMPD3, ANGPT1, ANGPTL2, ANKRD46, AOC3, APBB2, APCDD1, APLNR, APOBEC3D, APOBEC3G, APOD, APOL3, APOL6, AQP1, AQP7, ARGLU1, ARHGAP24, ARHGAP27, ARHGAP30, ARHGAP4, ARHGAP45, ARHGAP9, ARHGDIB, ARHGEF2, ARID1B, ARID5A, ASPH, ATF7, ATG16L2, ATM, ATP10B, ATP13A5, ATP2A3, AUTS2, B2M, B3GLCT, BANK1, BCAP31, BCL2, BCL2L2, BCL6B, BIRC3, BMI1, BMX, BPHL, BTBD7, BTG1, BTG2, BTK, BTNL9, C16orf54, C1QA, C1QB, C1QTNF1, C1QTNF7, C1orf115, C1orf162, C1orf54, C3AR1, C6orf62, CALCRL, CALHM5, CALHM6, CARD16, CARMIL2, CASP4, CAT, CAV2, CAVIN2, CBFA2T3, CCDC69, CCDC88B, CCL19, CD163, CD1C, CD2, CD300A, CD300LF, CD300LG, CD34, CD36, CD37, CD38, CD4, CD52, CD53, CD58, CD68, CD69, CD72, CD74, CD84, CD86, CD93, CD96, CDC42, CDH16, CDK18, CDKN1C, CENPC, CEP41, CERKL, CHFR, CHRDL1, CHST11, CIDEB, CIITA, CILP, CLDN5, CLEC12A, CLEC3B, CLIC2, CLIC5, CMA1, CMKLR1, CMTM3, CMTM6, CNPY3, CNTFR, COBLL1, COL5A3, CORO1A, CORO7, COX7A1, CPM, CPXM1, CRIP1, CTBS, CTF1, CTSH, CTSS, CUBN, CXCL12, CXCL14, CXCL9, CXCR4, CXorf38, CYB5R4, CYBB, CYBC1, CYGB, CYS1, CYSLTR1, CYTH4, CYTIP, DAPK2, DAZAP2, DBF4B, DBNDD2, DCLRE1C, DCUN1D4, DDAH2, DDX17, DECR1, DEF6, DENND2D, DEPP1, DGCR6, DGLUCY, DHRS3, DNASE1L3, DOK1, DPT, DRC8, DUSP6, EAF2, EBF3, ECHDC3, ECM2, EDEM1, EDEM2, EIF4B, ELF4, ELMO1, ELMOD3, EMCN, EML6, ENTPD1, EPHX2, ERAP2, ETV6, EVI2A, F13A1, FABP4, FAM110D, FAM111A, FAM124A, FAM156A, FAM217B, FAM78A, FAR2, FAS, FAT4, FBLN2, FBLN5, FBN3, FCGR1A, FCGR2B, FCHSD2, FCRL2, FERMT3, FGD2, FGL2, FKBP5, FMNL1, FMNL2, FMO1, FMO2, FMOD, FNBP1, FOLR2, FOXN2, FOXN3, FRAS1, FXYD1, FZD4, FZD7, GABRE, GAPT, GAREM1, GAS1, GASK1B, GBP4, GFI1, GGT5, GGTA1, GHR, GIMAP6, GIMAP8, GIPC2, GJA4, GMFG, GNG11, GPAM, GPC3, GPD1, GPIHBP1, GPR132, GPR146, GPR15, GPR171, GPR183, GPR34, GPT, GPX1, GPX3, GRK3, GSN, GSPT2, GSTM2, GSTM5, GUCY1A1, GYG2, HACD2, HAL, HAVCR2, HCAR2, HCAR3, HCST, HHIPL1, HIP1, HLA-B, HLA-DMA, HLA-DMB, HLA-DOA, HLA-DPA1, HLA-DPB1, HLA-DQB1, HLA-DRA, HLA-DRB1, HLA-DRB5, HLA-E, HLA-F, HNMT, HNRNPH1, HOXD8, HSD17B11, HSH2D, HSPA12B, HSPB6, ICAM2, IFI16, IFI30, IFI44, IFNGR1, IFT80, IGF1, IKBKE, IL10RA, IL11RA, IL12RB1, IL15RA, IL16, IL18R1, IL27RA, IL2RA, IL2RG, ILK, INHBB, INMT, INPP5B, INTS6L, IRAK3, IRF1, IRF5, IRF8, IRX6, ITGA1, ITGA7, ITGA9, ITGAM, ITGB2, ITIH5, ITM2B, JAK3, KANK2, KANK3, KANK4, KCNAB2, KCNIP2, KCTD12, KCTD18, KDM2A, KIAA0408, KIAA1755, KIF19, KLF13, KLF2, KLF8, KLHDC8B, KLHL6, LAMA4, LAPTM5, LARP6, LAT2, LAX1, LCK, LCP1, LDHD, LHFPL6, LIFR, LIMD2, LPAR6, LPL, LRRFIP1, LST1, LVRN, LY75, LY86, LYVE1, MAF, MAOB, MAP1LC3C, MAP3K8, MAP4K1, MAP6D1, MARCKSL1, MAX, MBD2, MBOAT1, MCAM, MCCC1, MCL1, MCTP1, MDFIC, MECOM, MEOX1, MFNG, MGST3, MICAL1, MMP19, MMP28, MMRN2, MOB3C, MOCS1, MPEG1, MR1, MS4A2, MS4A4A, MS4A6A, MSI2, MSL3, MSN, MTMR10, MVB12B, MYD88, MYO1G, MYO9B, MYOZ3, MZB1, N4BP2L1, NAAA, NAGK, NAPSA, NBEAL1, NBN, NCF4, NDN, NEDD9, NEK9, NFATC1, NFATC2, NFKB1, NFKBIZ, NMI, NOD2, NOX4, NPR1, NPR2, NPY5R, NR1H3, NRROS, NSMAF, NT5C3A, NWD1, OGA, OMD, OST4, OSTF1, P2RX7, PALM, PALMD, PARD3B, PARP11, PARP14, PARP15, PARVG, PCDH17, PCOLCE2, PCSK5, PDGFRB, PDZD2, PDZRN3, PEAK1, PECR, PELI2, PET100, PEX19, PGGT1B, PGS1, PHLDB1, PIGB, PIK3IP1, PIK3R5, PKDCC, PLAAT4, PLAC8, PLAC9, PLCB2, PLCL1, PLEK, PLEKHA1, PLEKHA2, PLEKHG4B, PLEKHO1, PLIN1, PLIN4, PLPP1, PLSCR1, PNRC1, PODN, PODXL, PPARG, PPP1R1A, PPP2R5A, PRADC1, PRAM1, PRDM1, PREX1, PRICKLE1, PRIMA1, PRKAR2B, PRSS16, PSD4, PSMB10, PSMB8, PSMB9, PSME1, PSME2, PSME3IP1, PSTPIP2, PTEN, PTGER3, PTGIS, PTH1R, PTK2, PTK2B, PTPN18, PTPN22, PTPN6, PTPN7, PTPRCAP, PTPRE, PTPRG, PTPRS, PYCARD, PYGL, QDPR, RAB27A, RAC2, RAMP2, RAMP3, RAP1A, RASAL3, RASD1, RASGRP2, RASGRP3, RASSF4, RASSF5, RBM33, RBPMS, RCBTB2, REL, RELT, RENBP, RFTN1, RGL4, RGS14, RHOH, RHOQ, RILPL2, RIN3, RINL, RIPK3, RIT1, RNASE1, RNASEK, RNASET2, RNF166, RNLS, RPL34, RPL7, RPS18, RPS6KA1, RTP4, RUBCN, RUNX3, S100A1, S100B, S1PR1, S1PR3, SAMD9L, SAMSN1, SASH3, SBSPON, SC5D, SCARA5, SCARF1, SCD, SCN4B, SELENOP, SELL, SELP, SEMA3G, SFMBT2, SFTPD, SGCB, SGCE, SGK2, SH2D3C, SH3BP1, SH3BP2, SH3TC2, SHROOM4, SIDT1, SIK2, SIPA1, SLC16A4, SLC19A3, SLC25A20, SLC27A3, SLC2A5, SLC35E2B, SLC7A4, SLC9A9, SLFN13, SOD3, SORBS1, SPAAR, SPATA13, SPN, SPON1, SPRY1, SPX, SRGN, SRPX, ST6GALNAC3, STAP1, STAT2, STAT5A, STEAP4, STK38L, STON1, STOX1, STX11, STX17, STX7, SULT1E1, SUOX, SUSD6, SVBP, SYK, SYNE3, TAGLN2, TAP1, TAP2, TAPBP, TAPBPL, TARBP1, TASL, TBC1D10C, TBC1D2B, TBC1D5, TEC, TGFBR2, TIMP4, TLK1, TLN2, TLR2, TMBIM4, TMC6, TMC8, TMCC3, TMEM100, TMEM132C, TMEM156, TMEM204, TMEM218, TMEM220, TMEM273, TMEM37, TMEM71, TMEM91, TMPRSS5, TMSB4X, TMTC4, TNFAIP3, TNFAIP8, TNFRSF17, TNFSF10, TNFSF13B, TNFSF8, TNS1, TPP2, TPSD1, TRAF5, TRARG1, TREM2, TRIM14, TRIM25, TRIM34, TRIM5, TRPV2, TSPAN10, TSPAN15, TSPAN2, TSPAN3, TXNIP, TYRO3, UBA7, UBE2J1, UBE2L6, UBXN2B, UNC13D, USHBP1, UVRAG, VAV1, VEGFD, VGLL1, VIPR1, VIT, VLDLR, VPS26C, VPS36, VSIG4, WDFY4, WNT11, XAF1, XG, YWHAZ, ZAP70, ZCCHC24, ZDHHC11B, ZDHHC18, ZNF117, ZNF266, ZNF514, ZNF662, ZNF713, ZNF827, ZNF844, ZRSR2
Column: mmc4.xlsx-Salivary_UP-Gene_Symbol

Genes (660): A2ML1, AACS, ABCC10, ABHD11, ACAP3, ACBD6, ACCS, ACOX3, ADAMTSL1, ADCK5, ADCY3, ADGRF1, ADGRF4, ADH7, AGAP6, AGFG2, AKR1B10, AKR7A3, ALDH3A1, ALDH3B2, ALS2CL, AMT, AMY2B, ANAPC2, ANGPTL4, ANKRD10, ANKRD65, ANKS3, ANO1, ANO9, ANXA4, ANXA9, AP1G2, AP1M2, APBB3, APCDD1L, AQP3, AQP5, ARFRP1, ARGLU1, ARHGEF16, ARHGEF19, ARHGEF38, ARMC5, ARRDC1, ARSA, ASAP3, ASCL3, ATAD3C, ATP13A5, ATP2C2, ATP6V0A4, ATP6V1B1, ATP8B1, AZGP1, B3GAT3, B3GNT7, BARX2, BET1L, BHLHA15, BICDL1, BICDL2, BNIPL, BPIFB1, BPIFB2, BRF1, BSPRY, BTC, C15orf62, C16orf86, C19orf33, C1QTNF3, C1orf159, C2CD4B, C5orf46, C6orf141, C6orf58, C8orf58, C9orf152, CALML3, CALML5, CAMSAP3, CAPN10, CAPN14, CAPN8, CAPNS2, CAPS, CARD14, CASZ1, CATSPERB, CBLC, CBR3, CCDC120, CCDC159, CCDC191, CCDC57, CCDC61, CCDC9B, CCL28, CCNL2, CCS, CD164L2, CDC42BPG, CDK10, CDK3, CDK5RAP3, CEL, CELA2A, CELA3A, CELA3B, CENPT, CERS3, CERS4, CES4A, CFAP410, CFTR, CHAD, CHKA, CHKB, CHMP4C, CIDEA, CIMAP1B, CIRBP, CLASRP, CLBA1, CLCN2, CLDN3, CLDN8, CLIC6, CLPS, CNFN, CNKSR1, CNMD, COL27A1, COL9A3, COMTD1, COQ4, CPA1, CPA2, CPB1, CRABP2, CRACR2A, CRACR2B, CRB3, CRCT1, CREB3L1, CRISP3, CRNN, CROCC, CRYBG2, CSAD, CSN3, CSTA, CTRB1, CTRB2, CTRL, CUEDC1, CUZD1, CXCL17, CYB561, CYP4X1, CYSRT1, D2HGDH, DDX19B, DDX39B, DEFB1, DENND2B, DENND6B, DERL3, DMAP1, DPH7, DRC4, DTNB, DUOX1, DUOXA1, DYNAP, EBF4, ECM1, EDN3, EEF1A1, EEF1D, EGFL8, EHF, EIF4EBP3, ELAPOR1, ELF3, ELF5, ELMO3, EME2, ENDOU, ENDOV, ENGASE, ENOSF1, ENPP1, ENTPD3, EPB41L4B, EPHA2, EPHB3, EPHB6, EPHX3, EPS8L1, EPS8L2, ERICH5, ERMARD, ERO1B, ERP27, ESRP2, EVPL, EVPLL, EYA2, FAAH2, FAAP100, FAM110C, FAM174B, FAM193B, FAM219B, FAM25A, FAM3B, FAM3D, FASN, FBF1, FBXL6, FBXL8, FCHSD1, FDCSP, FGFR3, FHIP1B, FHIP2B, FKBP11, FN1, FOXQ1, FUT2, FUT6, FXYD2, FXYD3, GABRP, GAL3ST4, GALNT3, GBP6, GGT1, GGT6, GGTA1, GHRL, GIPR, GJB6, GLI4, GLTP, GMDS, GMPPA, GMPPB, GNMT, GOLGA2, GOLGA8A, GOLGA8B, GORASP1, GP2, GPAT2, GPT2, GRHL3, GSDMC, GSDMD, GSTT2, GTF2H4, GTF2IRD2, GTF2IRD2B, HAPLN3, HDAC10, HDHD3, HEMK1, HESX1, HEXD, HID1, HIP1R, HNRNPA1L2, HOMER2, HSBP1L1, HSD11B2, HSF4, HTN1, ICOSLG, IDUA, IFNLR1, IFT20, IFT43, IL17RE, IL20RA, IL22RA1, IL2RA, IL36A, IL36R, ILDR1, INO80B, INTS11, IQANK1, IQCN, IRF3, IRX2, IRX4, KAT2A, KCNK6, KCNN4, KCTD14, KDF1, KIFC2, KIFC3, KLK1, KLK10, KLK11, KLK12, KLK13, KLK8, KRT13, KRT15, KRT24, KRT4, KRT6C, KRT78, KRTCAP3, KSR1, LARGE2, LCAT, LCN10, LCN2, LENG8, LGALS7B, LGR6, LHB, LIN37, LIPH, LLGL2, LMF2, LPIN3, LPO, LRRC1, LRRC37A2, LRRC56, LRRC75B, LTB4R2, LTF, LUC7L, LY6D, LYPD2, LZTR1, MAL, MAML3, MAN2C1, MANSC1, MAPK13, MARVELD3, MEIS1, METAP1D, METTL17, MFSD6L, MIB2, MICALL2, MINDY1, MLPH, MRNIP, MTERF2, MTG1, MUC15, MUC20, MUC21, MUC5B, MUC7, MYO15B, MYO5C, MZF1, N4BP3, NADSYN1, NAGLU, NAT9, NBEAL1, NCMAP, NECTIN4, NEIL1, NEK8, NEURL3, NEURL4, NIBAN2, NIPAL2, NMRK1, NOP53, NOXA1, NPDC1, NPIPA1, NPIPB15, NPRL2, NT5E, NTF4, NUCB2, NUDT22, NXPE4, ODAM, OLAH, OPRPN, OSBPL2, OSBPL7, PABPC1L, PABPN1, PADI1, PADI3, PAN2, PARP10, PARP6, PAX9, PCED1A, PER2, PGAP3, PGC, PGGHG, PGLYRP3, PHKG2, PHLDA1, PHLDB3, PHYHD1, PIAS3, PIDD1, PIGR, PILRB, PIP, PLA2G1B, PLA2G3, PLA2G4B, PLA2G4F, PLA2R1, PLCH2, PLD2, PLEKHN1, PLEKHS1, PLIN5, PLPP5, PLXNA3, PNKP, POLL, POLM, PPP1R12C, PPP1R1B, PROM2, PRPS2, PRR15L, PRR27, PRR4, PRRG2, PRSS1, PRSS16, PRSS22, PRSS27, PRSS3, PRSS36, PRSS8, PSCA, PTK6, PYROXD2, QTRT1, RAB17, RAB24, RAB26, RABEP2, RAD9A, RALGDS, RASAL1, RASSF10, RASSF7, RBBP8NL, RBPMS, RECQL5, REG1A, REG1B, RFNG, RGL2, RHBDL2, RHCG, RHOT2, RHOV, RHPN1, RIPK4, RNASE8, RNF223, RORC, RPH3AL, RPL12, RPP21, RPS7, RRBP1, RTKN, S100A16, S100A2, S100A7, SACK1C, SACK1F, SCGB2A1, SCGB3A1, SCNN1A, SCNN1B, SCNN1G, SELENOO, SERP1, SERPINA3, SERPINB13, SERPINB3, SERTAD4, SGSM2, SGSM3, SH2B1, SH2D3A, SH3BGRL2, SH3GLB2, SH3YL1, SHFL, SLC13A2, SLC15A2, SLC25A45, SLC26A9, SLC35H1, SLC37A1, SLC37A2, SLC38A10, SLC39A8, SLC49A3, SLC4A4, SLC5A5, SLPI, SLURP1, SMCO4, SMIM19, SMIM22, SMPDL3B, SMR3B, SNRNP70, SOSTDC1, SOX10, SOX9, SPDEF, SPG7, SPINK5, SPINK7, SPINT2, SPNS2, SPPL2B, SPRR1A, SPRR2A, SPRR2D, SPRR2E, SPRR2F, SPRR3, SRC, SSH3, STAP2, STARD10, STATH, STK11IP, STX16, STX19, SUSD4, SYT8, SYTL1, SYTL2, TACSTD2, TAF1C, TAFAZZIN, TBC1D10A, TBC1D8, TC2N, TCEA3, TCN1, TECPR1, TEPSIN, TFCP2L1, TFF1, TGFBR3, TGM1, TGM3, THBS3, TJP3, TMC4, TMED3, TMEM125, TMEM134, TMEM175, TMEM184A, TMEM187, TMEM213, TMEM219, TMEM259, TMEM40, TMEM51, TMEM52, TMEM61, TMEM63A, TMEM80, TMPRSS11A, TMPRSS11B, TMPRSS11D, TMPRSS11E, TMPRSS2, TNFRSF11A, TNFSF13, TNK1, TOP6BL, TP53AIP1, TP53I13, TPD52L1, TRABD, TRIM74, TRNP1, TRPM4, TRPT1, TRPV6, TSNARE1, TTC9, TTLL3, TUBGCP6, U2AF1L4, UCKL1, ULK3, UPK3B, UPK3BL1, USP40, VAMP8, VDR, VIPR1, VMAC, VMP1, VPS53, VPS9D1, VSIG10L, VSIG2, VSIG8, WASHC1, WBP1, WDR59, WDR74, WDR90, WDR91, WDR97, WNT4, WWC1, XDH, XYLT2, YJU2B, ZBTB17, ZBTB48, ZBTB7C, ZFTRAF1, ZG16B, ZGPAT, ZNF251, ZNF432, ZNF558, ZNF577, ZNF653, ZNF692, ZNF706, ZNF750, ZNF783, ZNF83, ZNF839, ZNF862, ZSWIM8
Column: mmc4.xlsx-Salivary_DOWN-Ensembl_Gene_ID

Genes (658): A2ML1, AACS, ABCC10, ABHD11, ACAP3, ACCS, ACOX3, ADAMTSL1, ADCK5, ADCY3, ADGRF1, ADGRF4, ADH7, AGAP4, AGFG2, AKR1B10, AKR7A3, ALDH3A1, ALDH3B2, ALS2CL, AMT, AMY2B, ANAPC2, ANGPTL4, ANKRD10, ANKRD65, ANKS3, ANO1, ANO9, ANXA4, ANXA9, AP1G2, AP1M2, APBB3, APCDD1L, AQP3, AQP5, ARFRP1, ARGLU1, ARHGEF16, ARHGEF19, ARHGEF38, ARMC5, ARRDC1, ARSA, ASAP3, ASCL3, ATAD3C, ATP13A5, ATP2C2, ATP6V0A4, ATP6V1B1, ATP8B1, AZGP1, B3GAT3, B3GNT7, BARX2, BET1L, BHLHA15, BICDL1, BICDL2, BNIPL, BPIFB1, BPIFB2, BRF1, BSPRY, BTC, C15orf62, C16orf86, C19orf33, C1QTNF3, C1orf159, C2CD4B, C5orf46, C6orf141, C6orf58, C8orf58, C9orf152, CALML3, CALML5, CAMSAP3, CAPN10, CAPN14, CAPN8, CAPNS2, CAPS, CARD14, CASZ1, CATSPERB, CBLC, CBR3, CCDC120, CCDC159, CCDC191, CCDC57, CCDC61, CCDC9B, CCL28, CCNL2, CCS, CD164L2, CDC42BPG, CDK10, CDK3, CDK5RAP3, CEL, CELA2A, CELA3A, CELA3B, CENPT, CERS3, CERS4, CES4A, CFAP410, CFTR, CHAD, CHKA, CHKB, CHMP4C, CIDEA, CIMAP1B, CIRBP, CLASRP, CLBA1, CLCN2, CLDN3, CLDN8, CLIC6, CLPS, CNFN, CNKSR1, CNMD, COL27A1, COL9A3, COMTD1, COQ4, CPA1, CPA2, CPB1, CRABP2, CRACR2A, CRACR2B, CRB3, CRCT1, CREB3L1, CRISP3, CRNN, CROCC, CRYBG2, CSAD, CSN3, CSTA, CTRB1, CTRB2, CTRL, CUEDC1, CUZD1, CXCL17, CYB561, CYP4X1, CYSRT1, D2HGDH, DDX19B, DDX39B, DEFB1, DENND2B, DENND6B, DERL3, DMAP1, DPH7, DRC4, DTNB, DUOX1, DUOXA1, DYNAP, EBF4, ECM1, EDN3, EEF1A1, EEF1D, EGFL8, EHF, EIF4EBP3, ELAPOR1, ELF3, ELF5, ELMO3, EME2, ENDOU, ENDOV, ENGASE, ENOSF1, ENPP1, ENTPD3, EPB41L4B, EPHA2, EPHB3, EPHB6, EPHX3, EPS8L1, EPS8L2, ERICH5, ERMARD, ERO1B, ERP27, ESRP2, EVPL, EVPLL, EYA2, FAAH2, FAAP100, FAM110C, FAM174B, FAM193B, FAM219B, FAM25A, FAM3B, FAM3D, FASN, FBF1, FBXL6, FBXL8, FCHSD1, FDCSP, FGFR3, FHIP1B, FHIP2B, FKBP11, FN1, FOXQ1, FUT2, FUT6, FXYD2, FXYD3, GABRP, GAL3ST4, GALNT3, GBP6, GGT1, GGT6, GGTA1, GHRL, GIPR, GJB6, GLI4, GLTP, GMDS, GMPPA, GMPPB, GNMT, GOLGA2, GOLGA6L9, GOLGA8A, GORASP1, GP2, GPAT2, GPT2, GRHL3, GSDMC, GSDMD, GSTT2, GTF2H4, GTF2IRD2, GTF2IRD2B, HAPLN3, HDAC10, HDHD3, HEMK1, HESX1, HEXD, HID1, HIP1R, HNRNPA1L2, HOMER2, HSBP1L1, HSD11B2, HSF4, HTN1, ICOSLG, IDUA, IFNLR1, IFT20, IFT43, IL17RE, IL20RA, IL22RA1, IL2RA, IL36A, IL36R, ILDR1, INO80B, INTS11, IQANK1, IQCN, IRF3, IRX2, IRX4, JMJD7-PLA2G4B, KAT2A, KCNK6, KCNN4, KCTD14, KDF1, KIFC2, KIFC3, KLK1, KLK10, KLK11, KLK12, KLK13, KLK8, KRT13, KRT15, KRT24, KRT4, KRT6C, KRT78, KRTCAP3, KSR1, LARGE2, LCAT, LCN10, LCN2, LENG8, LGALS7, LGR6, LHB, LIN37, LIPH, LLGL2, LMF2, LPIN3, LPO, LRRC1, LRRC37A2, LRRC56, LRRC75B, LTB4R2, LTF, LUC7L, LY6D, LYPD2, LZTR1, MAGIX, MAL, MAML3, MAN2C1, MANSC1, MAPK13, MARVELD3, MEIS1, METAP1D, METTL17, MFSD6L, MIB2, MICALL2, MINDY1, MLPH, MRNIP, MTERF2, MTG1, MUC15, MUC20, MUC21, MUC5B, MUC7, MYO15B, MYO5C, MZF1, N4BP3, NADSYN1, NAGLU, NAT9, NBEAL1, NCMAP, NECTIN4, NEIL1, NEK8, NEURL3, NEURL4, NIBAN2, NIPAL2, NMRK1, NOP53, NOXA1, NPDC1, NPEPL1, NPIPA1, NPIPB15, NPRL2, NT5E, NTF4, NUCB2, NUDT22, NXPE4, ODAM, OLAH, OPRPN, OSBPL2, OSBPL7, PABPC1L, PABPN1, PADI1, PADI3, PAN2, PARP10, PARP6, PAX9, PCED1A, PER2, PGAP3, PGC, PGGHG, PGLYRP3, PHKG2, PHLDA1, PHLDB3, PHYHD1, PIAS3, PIDD1, PIGR, PILRB, PIP, PLA2G1B, PLA2G3, PLA2G4F, PLA2R1, PLCH2, PLD2, PLEKHN1, PLEKHS1, PLIN5, PLPP5, PLXNA3, PNKP, POLL, POLM, POLR2J3, PPP1R12C, PPP1R1B, PRICKLE4, PROM2, PRPS2, PRR15L, PRR27, PRR4, PRRG2, PRSS1, PRSS16, PRSS22, PRSS27, PRSS3, PRSS36, PRSS8, PSCA, PTK6, PYROXD2, QTRT1, RAB17, RAB24, RAB26, RABEP2, RAD9A, RALGDS, RASAL1, RASSF7, RBBP8NL, RBPMS, RECQL5, REG1A, REG1B, RFNG, RGL2, RHBDL2, RHCG, RHOT2, RHOV, RHPN1, RIPK4, RNASE8, RNF223, RORC, RPH3AL, RPL12, RPP21, RPS7, RRBP1, RTKN, S100A16, S100A2, S100A7, SACK1C, SACK1F, SCGB2A1, SCGB3A1, SCNN1A, SCNN1B, SCNN1G, SELENOO, SERP1, SERPINA3, SERPINB13, SERPINB3, SERTAD4, SGSM2, SGSM3, SH2B1, SH2D3A, SH3BGRL2, SH3GLB2, SH3YL1, SHFL, SLC13A2, SLC15A2, SLC25A45, SLC26A9, SLC35H1, SLC37A1, SLC37A2, SLC38A10, SLC39A8, SLC49A3, SLC4A4, SLC5A5, SLC6A14, SLPI, SLURP1, SMCO4, SMIM19, SMIM22, SMPDL3B, SMR3B, SNRNP70, SOSTDC1, SOX10, SOX9, SPDEF, SPG7, SPINK5, SPINK7, SPINT2, SPNS2, SPRR1A, SPRR2A, SPRR2D, SPRR2E, SPRR2F, SPRR3, SRC, SSH3, STAP2, STARD10, STATH, STK11IP, STX16, STX19, SUSD4, SYT8, SYTL1, SYTL2, TACSTD2, TAF1C, TBC1D10A, TBC1D8, TC2N, TCEA3, TCN1, TECPR1, TEPSIN, TFCP2L1, TFF1, TGFBR3, TGM1, TGM3, THBS3, TJP3, TMC4, TMED3, TMEM125, TMEM134, TMEM175, TMEM184A, TMEM187, TMEM213, TMEM219, TMEM259, TMEM40, TMEM51, TMEM52, TMEM61, TMEM63A, TMEM80, TMPRSS11A, TMPRSS11B, TMPRSS11D, TMPRSS11E, TMPRSS2, TNFRSF11A, TNFSF13, TNK1, TOP6BL, TP53AIP1, TP53I13, TPD52L1, TRABD, TRIM74, TRNP1, TRPM4, TRPT1, TRPV6, TSNARE1, TTC9, TTLL3, TUBGCP6, U2AF1L4, UCKL1, ULK3, UPK3B, USP40, VAMP8, VDR, VIPR1, VMAC, VMP1, VPS53, VPS9D1, VSIG10L, VSIG2, VSIG8, WBP1, WDR59, WDR74, WDR90, WDR91, WNT4, WWC1, XDH, XYLT2, YJU2B, ZBTB17, ZBTB48, ZBTB7C, ZFTRAF1, ZG16B, ZGPAT, ZNF251, ZNF432, ZNF558, ZNF577, ZNF653, ZNF692, ZNF706, ZNF750, ZNF783, ZNF83, ZNF839, ZNF862, ZSWIM8
Column: mmc4.xlsx-Salivary_DOWN-Gene_Symbol

Genes (715): ABAT, ABCA10, ABCA2, ABCG1, ABI2, ABR, ACKR1, ADAM23, ADAP1, ADCY2, ADD1, ADGRB1, ADGRB2, ADGRB3, ADGRL1, ADGRL3, AFF3, AGAP1, AGAP2, AGPAT4, AKAP7, AKT3, ALDOC, AMIGO1, AMN1, AMPH, ANK2, ANK3, ANKDD1A, ANKRD24, AP3B2, APBA1, APBA2, APBB1, APBB3, APC, APLP1, AQP4, ARAP3, ARFGEF3, ARGLU1, ARHGAP20, ARHGAP32, ARHGAP33, ARHGAP44, ARHGDIG, ARHGEF25, ARHGEF4, ARHGEF9, ARNT2, ASIC3, ASPA, ASPHD1, ASPNAT, ASTN2, ATL1, ATP1A2, ATP1A3, ATP1B2, ATP6V0A1, ATP6V1G2, ATP9A, B3GAT1, B3GAT2, B4GALNT1, BAALC, BAIAP3, BBS5, BCAS1, BCL2L2, BEND5, BEX1, BEX5, BMERB1, BRSK2, C12orf76, C14orf132, C1orf21, C1orf216, C2CD2L, C2CD4C, C2orf92, C3orf70, CA11, CACNA1A, CACNA1H, CACNA2D3, CADM2, CADM3, CADM4, CALM1, CALM3, CALY, CAMK1D, CAMK2B, CAMK2N1, CAMKK1, CAMKK2, CAMTA1, CAMTA2, CARNS1, CBX7, CCDC149, CCDC184, CCDC92, CCK, CD200, CD99L2, CDIP1, CDK14, CDK19, CDK20, CDK5R1, CDS2, CEACAM19, CELF3, CELSR2, CEND1, CEP126, CERCAM, CES4A, CFAP126, CFAP91, CHAD, CHL1, CHN1, CHRD, CHRM3, CHST1, CIT, CLASP2, CLCN4, CLDN5, CLDND1, CLIP3, CLSTN1, CLSTN2, CLSTN3, CMIP, CNIH2, CNKSR2, CNP, CNR1, CNTFR, CNTN1, CNTN3, CNTNAP1, COLGALT2, CORO2B, CPE, CPLX1, CPLX2, CPT1C, CRACDL, CRELD1, CRISPLD2, CRMP1, CROCC, CRTAC1, CRTC1, CRY2, CTSF, CTTNBP2, CUX2, CYRIA, DAAM2, DAB2IP, DACT3, DBNDD2, DCHS1, DCLK1, DDX19B, DENND2A, DENND6B, DIPK1C, DISP2, DIXDC1, DLG4, DNAAF9, DNAJC6, DNER, DNM1, DNM3, DOC2B, DOCK3, DOCK4, DPP6, DPYSL2, DPYSL4, DRC12, DTNA, DTX3, DTX4, DUSP8, DYNC1I1, EBF4, EFNB3, ELMOD3, ENC1, ENHO, ENO2, EPB41L3, EPHA3, EPHA4, EPHB6, EPN2, ERMN, ETV1, EVI5L, FA2H, FAIM2, FAM107A, FAM124A, FAM131A, FAM13C, FAM156B, FAM168A, FAM171B, FAM181B, FAM219A, FAM221A, FAM228B, FAM234B, FAM47E, FAT3, FAXC, FBXL16, FBXO2, FBXO44, FBXW4, FEZ1, FLRT1, FNDC4, FOXO4, FRMD5, FRRS1L, FRS3, FSD1L, FTO, FUT9, FXYD6, FXYD7, GABARAPL1, GABBR1, GABRA5, GABRB3, GALNT16, GALNT17, GAP43, GAREM2, GAS7, GDI1, GGT7, GIT1, GJC2, GLRB, GNAL, GNAO1, GNAZ, GNB5, GNG3, GNG7, GOLGA7B, GPM6B, GPR162, GPR173, GPRASP1, GPRASP2, GPRC5B, GRIA2, GRIA4, GRID1, GRIK5, GTF2IRD2, GUCY1B1, HLF, HS3ST4, HSD11B1L, HSPA12A, HSPA2, ICA1L, IDS, IGSF21, IKZF4, INA, INSRR, IQSEC2, ITPKA, JAKMIP2, JAM2, JPH4, KALRN, KBTBD11, KCNAB1, KCNB1, KCND3, KCNH8, KCNMB4, KCTD17, KCTD8, KIAA0513, KIAA0930, KIAA1755, KIF1A, KIF1B, KIF21A, KIF21B, KIF3C, KIF5A, KIF5C, KIFAP3, KLC1, KLC2, LANCL1, LASP1NB, LDB2, LDLRAD4, LGI1, LGI3, LGI4, LHPP, LINGO1, LMAN1L, LMO3, LMO4, LMTK1, LMTK3, LNX1, LONRF2, LRRC4, LRRC4B, LRRN2, LSAMP, LY6H, LYRM9, LZTS3, MAGEE1, MAGI2, MAN1C1, MAP1A, MAP1LC3A, MAP2, MAP2K4, MAP3K10, MAP6, MAP6D1, MAP7D2, MAPK10, MAPK11, MAPK8IP1, MAPK8IP2, MAPK8IP3, MAPK9, MAPRE3, MAPT, MARK1, MBP, MCF2L, MDGA1, MEGF8, MEIS2, MEIS3, MGAT3, MICU3, MLLT11, MOAP1, MOK, MORN4, MRTFB, MSANTD2, MSI1, MT3, MTURN, MVB12B, MYO5A, MYRF, NACAD, NAP1L2, NAP1L3, NAP1L5, NAPB, NAPEPLD, NBEA, NCALD, NCAM1, NCDN, NCS1, NDRG2, NDRG3, NECAB1, NECAP1, NEFM, NEGR1, NEK3, NEURL1, NEXMIF, NFASC, NGB, NGEF, NIM1K, NINL, NIPA1, NIPAL3, NISCH, NKX6-2, NLGN2, NLGN3, NLK, NMNAT2, NOL4L, NOS1AP, NOVA1, NOVA2, NPIPB5, NPR2, NPTXR, NR2F1, NRBP2, NRCAM, NRGN, NRN1, NRSN2, NRXN2, NRXN3, NSF, NSG2, NSMF, NTRK2, NUAK1, NXPH3, NYAP1, OLFM1, OLFM2, OXR1, P4HTM, PACS2, PACSIN1, PAFAH1B1, PAK3, PALM, PAQR6, PAQR8, PCBP4, PCDH17, PCDH9, PCDHB4, PCDHGA9, PCNX2, PCP4, PDE1B, PDE4A, PDZD4, PGAP4, PGBD5, PGM2L1, PHLDB1, PHLPP1, PHYHIP, PI4KA, PIANP, PIP5K1C, PITPNM2, PITPNM3, PKNOX2, PKP4, PLCB1, PLCD1, PLCH2, PLEKHA6, PLEKHB1, PLEKHH1, PLLP, PLP1, PLXNB3, PNCK, PNMA1, PNMA2, PNMA3, PNMA8A, PNMA8B, POU6F1, PPFIA3, PPFIA4, PPM1H, PPM1L, PPP1R1B, PPP1R3F, PPP2R5B, PRICKLE2, PRKACB, PRKAR1B, PRKCE, PRKCZ, PRKN, PRPF40B, PRR36, PRRT1, PRRT2, PSD, PSD3, PTN, PTPRA, PTPRD, PTPRN2, PTPRZ1, PVRIG, QDPR, QTMAN, RAB11FIP4, RAB3A, RAB6B, RABL2A, RABL2B, RALGPS1, RANBP3L, RAPGEF4, RAPGEF5, RASD2, RASGRF2, RBFOX3, REEP2, RELL2, REPS2, RERGL, RFTN2, RGS11, RGS12, RHBDL1, RHBDL3, RIC3, RIMBP2, RIMS3, RIMS4, RNF112, RNF141, RNF157, ROBO3, ROGDI, RTN1, RTN3, RTN4R, RUFY3, RUSC2, S100B, SAMD12, SAMD14, SATB2, SCAMP5, SCD5, SCG3, SCN4B, SCRG1, SCRN1, SCUBE2, SDC3, SEC14L5, SEMA6B, SEPTIN4, SEPTIN5, SEPTIN7, SEPTIN8, SERINC1, SERPINI1, SEZ6L2, SFXN5, SGIP1, SGSM1, SGTB, SH3GL2, SHANK3, SHC2, SHTN1, SIGLEC11, SIRPA, SIRT3, SLAIN1, SLC17A7, SLC1A2, SLC1A3, SLC22A17, SLC24A3, SLC25A18, SLC25A22, SLC25A27, SLC27A1, SLC2A13, SLC35F1, SLC41A3, SLC45A1, SLC60A1, SLC8A2, SLC9A6, SLITRK5, SMIM10L2A, SMIM10L2B, SNAP25, SNPH, SNRPN, SOBP, SORCS2, SOX10, SOX18, SOX8, SPARCL1, SPMIP1, SPOCK2, SPTBN2, SPTBN4, SRGAP3, SRRM3, SS18L1, ST3GAL5, ST6GALNAC5, STARD13, STK32A, STMN2, STMN3, STOX2, STUM, STX1A, STX1B, STXBP1, SULT4A1, SUSD4, SV2A, SYBU, SYN1, SYN2, SYNDIG1, SYNGAP1, SYNGR1, SYNGR3, SYNJ1, SYP, SYT1, SYT11, SYT13, SYT7, TAFA5, TAGLN3, TAPT1, TBC1D9, TCAF1, TCEAL2, TCEAL5, TECPR1, THRA, TMEM130, TMEM132C, TMEM144, TMEM145, TMEM150C, TMEM151A, TMEM240, TMEM35A, TMEM59L, TMEM8B, TMOD2, TNFRSF25, TNRC6C, TPPP, TRIB2, TRIM23, TRIM3, TSHZ3, TSPAN7, TSPOAP1, TSPYL2, TSPYL4, TTC7B, TTLL7, TTYH1, TTYH2, TUB, TUBB4A, TUBE1, TULP4, UBAP1L, UBE2QL1, UNC119, UNC5A, UPF3A, USP46, VAMP2, VAT1L, VXN, WASF3, WDR17, WSCD2, YWHAG, YWHAH, ZBTB18, ZC2HC1A, ZC3H12B, ZDHHC1, ZDHHC11B, ZFP14, ZFP2, ZFYVE28, ZMAT1, ZNF25, ZNF331, ZNF334, ZNF423, ZNF470, ZNF471, ZNF517, ZNF540, ZNF667, ZNF71, ZNF846, ZNF853, ZNF862, ZSCAN18, ZSCAN30
Column: mmc4.xlsx-Stomach_UP-Ensembl_Gene_ID

Genes (712): ABAT, ABCA10, ABCA2, ABCG1, ABI2, ABR, ACKR1, ADAM23, ADAP1, ADCY2, ADD1, ADGRB1, ADGRB2, ADGRB3, ADGRL1, ADGRL3, AFF3, AGAP1, AGAP2, AGPAT4, AKAP7, AKT3, ALDOC, AMIGO1, AMN1, AMPH, ANK2, ANK3, ANKDD1A, ANKRD24, AP3B2, APBA1, APBA2, APBB1, APBB3, APC, APLP1, AQP4, ARAP3, ARFGEF3, ARGLU1, ARHGAP20, ARHGAP32, ARHGAP33, ARHGAP44, ARHGDIG, ARHGEF25, ARHGEF4, ARHGEF9, ARNT2, ASIC3, ASPA, ASPHD1, ASPNAT, ASTN2, ATL1, ATP1A2, ATP1A3, ATP1B2, ATP6V0A1, ATP6V1G2, ATP9A, B3GAT1, B3GAT2, B4GALNT1, BAALC, BAIAP3, BBS5, BCAS1, BCL2L2, BEND5, BEX1, BEX5, BMERB1, BRSK2, C12orf76, C14orf132, C1orf21, C1orf216, C2CD2L, C2CD4C, C2orf92, C3orf70, CA11, CACNA1A, CACNA1H, CACNA2D3, CADM2, CADM3, CADM4, CALM1, CALY, CAMK1D, CAMK2B, CAMK2N1, CAMKK1, CAMKK2, CAMTA1, CAMTA2, CARNS1, CBX7, CCDC149, CCDC184, CCDC92, CCK, CD200, CD99L2, CDIP1, CDK14, CDK19, CDK20, CDK5R1, CDS2, CEACAM19, CELF3, CELSR2, CEND1, CEP126, CERCAM, CES4A, CFAP126, CFAP91, CHAD, CHL1, CHN1, CHRD, CHRM3, CHST1, CIT, CLASP2, CLCN4, CLDN5, CLDND1, CLIP3, CLSTN1, CLSTN2, CLSTN3, CMIP, CNIH2, CNKSR2, CNP, CNR1, CNTFR, CNTN1, CNTN3, CNTNAP1, COLGALT2, CORO2B, CPE, CPLX1, CPLX2, CPT1C, CRACDL, CRELD1, CRISPLD2, CRMP1, CROCC, CRTAC1, CRTC1, CRY2, CTSF, CTTNBP2, CUX2, CYRIA, DAAM2, DAB2IP, DACT3, DBNDD2, DCHS1, DCLK1, DDX19B, DENND2A, DENND6B, DIPK1C, DISP2, DIXDC1, DLG4, DNAAF9, DNAJC6, DNER, DNM1, DNM3, DOC2B, DOCK3, DOCK4, DPP6, DPYSL2, DPYSL4, DRC12, DTNA, DTX3, DTX4, DUSP8, DYNC1I1, EBF4, EFNB3, ELMOD3, ENC1, ENHO, ENO2, EPB41L3, EPHA3, EPHA4, EPHB6, EPN2, ERMN, ETV1, EVI5L, FA2H, FAIM2, FAM107A, FAM124A, FAM131A, FAM13C, FAM156A, FAM168A, FAM171B, FAM181B, FAM219A, FAM221A, FAM228B, FAM234B, FAM47E, FAT3, FAXC, FBXL16, FBXO2, FBXO44, FBXW4, FEZ1, FLRT1, FNDC4, FOXO4, FRMD5, FRRS1L, FRS3, FSD1L, FTO, FUT9, FXYD6, FXYD7, GABARAPL1, GABBR1, GABRA5, GABRB3, GALNT16, GALNT17, GAP43, GAREM2, GAS7, GDF10, GDI1, GGT7, GIT1, GJC2, GLRB, GNAL, GNAO1, GNAZ, GNB5, GNG3, GNG7, GOLGA7B, GP1BB, GPM6B, GPR162, GPR173, GPRASP1, GPRASP2, GPRC5B, GRIA2, GRIA4, GRID1, GRIK5, GTF2IRD2, GUCY1B1, HLF, HS3ST4, HSD11B1L, HSPA12A, HSPA2, ICA1L, IDS, IGSF21, IKZF4, INA, INSRR, IQSEC2, ITPKA, JAKMIP2, JAM2, JPH4, KALRN, KBTBD11, KCNAB1, KCNB1, KCND3, KCNH8, KCNMB4, KCTD17, KCTD8, KIAA0513, KIAA0930, KIAA1755, KIF1A, KIF1B, KIF21A, KIF21B, KIF3C, KIF5A, KIF5C, KIFAP3, KLC1, KLC2, LANCL1, LASP1NB, LDB2, LDLRAD4, LGI1, LGI3, LGI4, LHPP, LINGO1, LMAN1L, LMO3, LMO4, LMTK1, LMTK3, LNX1, LONRF2, LRRC4, LRRC4B, LRRN2, LSAMP, LY6H, LYRM9, LZTS3, MAGEE1, MAGI2, MAN1C1, MAP1A, MAP1LC3A, MAP2, MAP2K4, MAP3K10, MAP6, MAP6D1, MAP7D2, MAPK10, MAPK11, MAPK8IP1, MAPK8IP2, MAPK8IP3, MAPK9, MAPRE3, MAPT, MARK1, MBP, MCF2L, MDGA1, MEGF8, MEIS2, MEIS3, MGAT3, MICU3, MLLT11, MOAP1, MOK, MORN4, MRTFB, MSANTD2, MSI1, MT3, MTURN, MVB12B, MYO5A, MYRF, NACAD, NAP1L2, NAP1L3, NAP1L5, NAPB, NAPEPLD, NBEA, NCALD, NCAM1, NCDN, NCS1, NDRG2, NDRG3, NECAB1, NECAP1, NEFM, NEGR1, NEK3, NEURL1, NEXMIF, NFASC, NGB, NGEF, NIM1K, NINL, NIPA1, NIPAL3, NISCH, NKX6-2, NLGN2, NLGN3, NLK, NMNAT2, NOL4L, NOS1AP, NOVA1, NOVA2, NPIPA5, NPIPB4, NPR2, NPTXR, NR2F1, NRBP2, NRCAM, NRGN, NRN1, NRSN2, NRXN2, NRXN3, NSF, NSG2, NSMF, NTRK2, NUAK1, NXPH3, NYAP1, OLFM1, OLFM2, OXR1, P4HTM, PACS2, PACSIN1, PAFAH1B1, PAK3, PALM, PAQR6, PAQR8, PCBP4, PCDH17, PCDH9, PCDHB4, PCDHGA9, PCNX2, PCP4, PDE1B, PDE4A, PDZD4, PGAP4, PGBD5, PGM2L1, PHLDB1, PHLPP1, PHYHIP, PI4KA, PIANP, PIP4K2B, PIP5K1C, PITPNM2, PITPNM3, PKNOX2, PKP4, PLCB1, PLCD1, PLCH2, PLEKHA6, PLEKHB1, PLEKHH1, PLLP, PLP1, PLXNB3, PNCK, PNMA1, PNMA2, PNMA3, PNMA8A, PNMA8B, POU6F1, PPFIA3, PPFIA4, PPM1H, PPM1L, PPP1R1B, PPP1R3F, PPP2R5B, PRICKLE2, PRKACB, PRKAR1B, PRKCE, PRKCZ, PRKN, PRPF40B, PRRT1, PRRT2, PSD, PSD3, PTN, PTPRA, PTPRD, PTPRN2, PTPRZ1, PVRIG, QDPR, QTMAN, RAB11FIP4, RAB3A, RAB6B, RABL2A, RABL2B, RALGPS1, RANBP3L, RAPGEF4, RAPGEF5, RASD2, RASGRF2, RBFOX3, REEP2, RELL2, REPS2, RERGL, RFTN2, RGS11, RGS12, RHBDL1, RHBDL3, RIC3, RIMBP2, RIMS3, RIMS4, RNF112, RNF141, RNF157, ROBO3, ROGDI, RTN1, RTN3, RTN4R, RUFY3, RUSC2, S100B, SAMD12, SAMD14, SATB2, SCAMP5, SCD5, SCG3, SCN4B, SCRG1, SCRN1, SCUBE2, SDC3, SEC14L5, SEMA6B, SERINC1, SERPINI1, SEZ6L2, SFXN5, SGIP1, SGSM1, SGTB, SH3GL2, SHANK3, SHC2, SHTN1, SIGLEC11, SIRPA, SIRT3, SLAIN1, SLC17A7, SLC1A2, SLC1A3, SLC22A17, SLC24A3, SLC25A18, SLC25A22, SLC25A27, SLC27A1, SLC2A13, SLC35F1, SLC41A3, SLC45A1, SLC60A1, SLC8A2, SLC9A6, SLITRK5, SNAP25, SNPH, SNRPN, SOBP, SORCS2, SOX10, SOX18, SOX8, SPARCL1, SPOCK2, SPTBN2, SPTBN4, SRCIN1, SRGAP3, SRRM3, SS18L1, ST3GAL5, ST6GALNAC5, STARD13, STK32A, STMN2, STMN3, STOX2, STUM, STX1A, STX1B, STXBP1, SULT4A1, SUSD4, SV2A, SYBU, SYN1, SYNDIG1, SYNGAP1, SYNGR1, SYNGR3, SYNJ1, SYP, SYT1, SYT11, SYT13, SYT7, TAFA5, TAGLN3, TAPT1, TBC1D9, TCAF1, TCEAL2, TCEAL5, TECPR1, THRA, TMEM130, TMEM132C, TMEM144, TMEM145, TMEM150C, TMEM151A, TMEM240, TMEM35A, TMEM59L, TMEM8B, TMOD2, TNFRSF25, TNRC6C, TPPP, TRIB2, TRIM23, TRIM3, TSHZ3, TSPAN7, TSPOAP1, TSPYL2, TSPYL4, TTC7B, TTLL7, TTYH1, TTYH2, TUB, TUBB4A, TUBE1, TULP4, UBAP1L, UBE2QL1, UNC119, UNC5A, UPF3A, USP27X, USP46, VAMP2, VAT1L, VXN, WASF3, WASHC2A, WDR17, WSCD2, YWHAG, YWHAH, ZBTB18, ZC2HC1A, ZC3H12B, ZDHHC1, ZDHHC11B, ZFP14, ZFP2, ZFYVE28, ZMAT1, ZNF25, ZNF331, ZNF334, ZNF423, ZNF470, ZNF471, ZNF517, ZNF540, ZNF667, ZNF71, ZNF846, ZNF853, ZNF862, ZSCAN18, ZSCAN30
Column: mmc4.xlsx-Stomach_UP-Gene_Symbol

Paper: PMC6961210 (part 8 of 10)
